Source: Rummagene, which extracts columns of genes from supplementary tables. Genes are given as human symbols even where the study used another organism, and not in the table's order.

Genes (638): MPEG1 P4HB NPR1 SLC10A1 ACKR1 ARL5A PCDHGA10 ZFAND5 EMC7 TECPR1 CCN2 TNRC6A RMND5A UFD1 PLGLB2 RIN2 FLCN CD68 MDC1 SAMD4A FRMPD2 ATP8A2 ECPAS SV2B CHRNA2 ZBTB43 UGT3A1 CHRNA9 PIWIL3 CRYBG2 RPN1 SEMA5B CEP44 MKRN2OS PCSK6 C16orf89 FCGR3B INHBA B3GALNT1 PTPRD DLG3 CNOT12 NOL6 FBXO10 TG ADGRL3 LGMN KAZN SLIT3 SRPX CCDC88A NEO1 CD38 EMC1 PCNT NAPEPLD MCM9 DCLRE1C JAG1 PLG CHKB WHAMM ABHD10 WDR4 MYO15A CNTNAP2 ROBO2 CHD4 ST14 TNN SCFD2 APLP1 MAPK8 BAZ1B ACAN SLC12A5 PRTN3 MXRA5 ISL2 WDR72 LRIG2 SLC7A11 TRPM7 DICER1 TGFBI AQP1 TMEM87B CYP2A7 WDR24 GCNT1 PCDH9 TMX3 POLR2B ZMYND11 PCDHB11 MSH6 HSPA5 CALU ARHGEF17 SSR4 ANOS1 PKD1L2 CEP192 NEXN LMAN2L ITGA2B CTSV PPIB TRPM6 GNPTAB CRB1 AATF ANO6 CELSR3 SMO NRXN3 ERLEC1 RAD51AP2 EZH1 MDN1 CLEC3B CUBN KLHL35 CST5 TASOR2 RAP1GDS1 ARID2 FBN2 SPHKAP PAX1 TCAF2 KIF1A ADGB OAS1 REV3L MIA3 TRIL CERS1 UNC5A MANBA MAP3K4 ZNF862 TTC13 PCDHA10 FBN1 CTSK TIMM44 FILIP1L CAND1 PI15 R3HDML DNASE2B GRIK3 AMBP TRIM43 PLGLB1 GJC1 LAMC1 SCN1A LIMD1 EPHX4 OR2T4 NLGN4Y RTN4R VCAN DDOST VCL OTUD4 BFAR MEGF10 CEACAM6 ITGB1 SVEP1 IL6ST QSOX1 NF2 GLIPR1L1 NOTCH3 GANAB COL12A1 PCDHA4 MUC13 CTRB1 PPIP5K1 THBS2 LARP6 NKIRAS2 TMPRSS7 PGLYRP1 EML4 ERO1B OS9 ADAM28 MUC4 KIF26B SCG5 CTSB DCHS1 LYPD5 CEP120 FMN2 LYNX1 FZD5 DDX31 PCGF6 CAMKV MAGEC1 CASP8AP2 SLURP1 CCDC85A ACSM3 CSTA GPX4 GREB1L TNFRSF18 AVIL SPAG7 PCDH1 ADGRV1 PLEKHH2 POSTN MYH8 COL27A1 TMEM145 HUWE1 UBP1 DMD FAT4 TMPRSS15 VPS36 NFASC IGFALS LMLN TREM2 TENM1 PIEZO1 APTX GRN BACE1 SIL1 CDC5L GAA MALRD1 SMPDL3A CHAMP1 TLR3 C2CD5 ZNF491 PKP2 SLC4A8 WDR12 ABCC1 ZFYVE1 CFB NOS2 GPC6 ZC3H11D UGGT1 OSTM1 ATOSA TEX11 LIG1 CLSTN1 COL6A1 MMRN1 NUP214 FSD2 FSHR MAGT1 C1QBP IRS1 KLHL31 MTTP SEC61A1 IKBIP CTSA ROBO1 DEFA5 FZD10 HMCN1 PLOD3 FOLR2 TXNDC17 ATP6V0A2 CTSD PAM BPTF NELL2 TBC1D1 LDLR PRKCSH TTN XPO1 NBAS TENM3 RERE ARHGAP35 EYS ERBB4 DLL4 TSPAN16 EVI2B TIPARP CPT1C RRM1 PTK7 ZNF875 NIBAN1 LRP2 ZNF804B CD22 MTPAP SPPL2B AGA SLIT2 PSAP NADK PCDHGB4 FOS TNR MAP1B AAK1 YEATS2 BCHE CIMIP5 TRPC5OS CIAO3 COL28A1 UTRN GPIHBP1 HMCN2 MANF DDIAS MAST2 SUGT1 THG1L ANHX DAPK1 ITGA5 UXS1 ANKRD24 AXL LRP12 CTSL SLCO4C1 NDUFAF3 KRT78 DXO CNTNAP1 PTPRF PCSK4 BRCA2 PLD3 ENTPD6 SHISA4 LAMP2 RCN1 COX5B GABRA6 SPPL2A TMEM68 NMBR EGFLAM MARF1 IL1R2 FBN3 CRISPLD2 ASTL SDF2 CPXM1 ARHGAP45 ZMYM1 MUC16 DNAH8 LIMCH1 DROSHA MAN2B1 FCGBP CA7 ICAM3 LAMB1 SDC1 TLL1 ERN1 GPATCH8 TDRD7 DST ARID1B CYP39A1 PCOLCE2 TMED2 TM9SF4 RNASET2 PYGO2 DNAJC16 VIRMA L1CAM MYZAP SLC10A5 PHKA2 PKNOX1 DMXL2 NFAT5 NUP210 RGS3 INTS2 STARD9 PTPRN2 ADAMTSL3 ANKRD36 ANK2 LILRA5 EGR4 PI16 MAML3 CACNA2D1 SMPD4 APOB DAAM2 KIF1B PLA2G15 PDIA3 RACGAP1 CTSF TMC5 DKK3 LAMA1 NUP37 TFPI2 HFM1 CSTB EIF4EBP3 LPO FREM2 HOXA9 GLIPR1 ERO1A GRIK2 RELCH RNPC3 BMP8A PLA2R1 HEXA ATG16L1 DDX51 ATP5MC3 ZNF28 SPARC CKAP5 DDO F8 C1QTNF9 PLXNA2 EPHB4 KCNH1 C1QTNF3 ADNP2 TAS1R3 CPE CLCA1 ADCY3 CSMD1 SMPDL3B TM9SF3 IL1RAPL2 CLSTN3 NPHS1 GRIK1 HSPG2 MLEC FEZ1 BMP2 ALK RUBCNL LRP3 EDEM2 DSP ENTPD7 CEMIP2 PLAAT4 PAFAH1B2 TOB1 SAR1B CTNS AKR1B10 STIM1 DNAJB9 PCDH11Y SEC14L6 NCAM1 MUC2 TYR PNMA3 CRBN GRM6 UTP3 USF3 GRIA4 ACVR2B TCERG1 MST1 COL24A1 BLTP1 CNPY3 SLC5A7 ZNF839 TRABD2A MROH5 SPIRE1 PTPRT NOTCH2 TIGD6 NPC2 AMPD1 ACSS2 TMPRSS6 CLCC1 ARHGAP1 LMO3 UBE2A TEKT1 LACTB NSD1 SFMBT1 PAPLN NFE2L1 PXDN LOXL2 TMEM67 ZNF10 AGTR1 IL2RB SEMA5A ACP2 KLHL14 TIPE2 FGFRL1 CALR BCAS1 GRID1 RPS6KA4 SLPI ADAM17 TMX1 SOD1 PIERCE1 TENM4 TMEM8B NCAM2 GPHN ITGA10 COL6A3 CSPG4 CAMK4 KLHDC9 ADGRD1 ACE CCDC80 PKHD1L1 SPON1 LRRC55 TRIM32 EFNA4 DNAJC1 OBSL1 LLGL2 IGF2R FMN1 NTN1 CHL1 YIPF6 SFRP1 CNFN DCHS2 RBM12B NAV2 SPATS1 ERCC6L2 DSCAML1 CIB2 LAMB3 TTI1 AMMECR1 ADAM33 TCTN2 L3HYPDH LILRB5 NLGN4X REPS1 CDCP2 PDIA6 DMBT1 TWNK INSR CHRNA7 TUBB8 OGFR FAF2 SVIL GLG1 DNAH9 FRYL CNNM1 LSAMP HSF1 LAMC2 DHRS4 QPCTL DTWD2 KIAA0408 BCAR1 PIGT DMTN MYBPC3 SIDT1 ANXA1 PLXNA1 PCDHGB3 H6PD FAT1 TRHDE SMCHD1 ZKSCAN2 COL4A6 NKTR ITIH6 QTGAL ELMO1 IGSF10 RPTN KIAA0319L HEATR9 TMEM132E ADAM8 AGRN NPTN MMP2 C8orf33
Column: pntd.0009750.s022.xlsx-S14_Table-Unnamed_2
Caption: = 3.79E-07 and “protein disulfide isomerase activity” (P = 3.75E-06) are over-represented (Fig 3B, **S14**)  Excretory/secretory (E/S) proteins in the Fasciola gigantica genome.(XLSX)  Click here for additional data file

Genes (1097): KAT2B KDM7A RMDN2 PRUNE1 N4BP2 VPS13D FHAD1 RALGPS2 PSIP1 TRIT1 WDR33 TRMT2A THOP1 ZFAND4 ACACA SUCLA2 EPB41L3 NSUN5 TUBB SPAG9 SLC44A2 ACO2 LAMC1 MTREX SCNN1G TOP3A FUT8 CETN3 SH2B1 HEATR6 KAT7 HDAC4 WDR75 LRBA PACSIN2 DNAJC2 PAFAH1B1 ATOSA AP1B1 SUZ12 ATAD2B CKAP5 PCDH7 GPD2 SLC17A5 FLOT1 PITPNM1 KDM1A MAN1A2 DNM1 ATP2B3 UNC80 ARNT2 MAP3K15 PREX1 AQR TTC14 HGS ADAM17 ZMYND11 TTLL11 SEPTIN7 CAPS2 FRMD5 PHKA2 MAPKAPK2 ZNF41 SLK LANCL2 PDE4C DDX54 HIP1R CNTRL RELCH MBLAC1 KAT6B VPS41 PDCD11 ERGIC3 AKT3 STAG1 DESI2 AIMP1 TRAPPC11 CHD3 ARHGEF1 PPEF1 ACLY PARD3 NRDC EPS15L1 CORO1C SETD3 PIGN ACSS2 METTL3 FAF1 TNK2 FRRS1 ARHGAP35 PKD2 ULK2 NEURL2 VCL SPG7 ADCY1 TRAPPC8 DYM NSD1 CDK10 EMC1 RAB5A SNX6 AACS IQSEC1 TPD52 SMAD4 TBC1D9B ELAVL2 CADPS ARHGAP23 BTAF1 USF1 DIP2C NDST1 CNOT10 ATP10A ANKZF1 PPP1CB PCNX1 TEC VARS1 STK3 RTEL1 ACTR6 GCLC NGLY1 SLX4 TNIK LARS2 NUP155 SEC23IP RARS2 MCPH1 ZNF577 TAF5 KIF4A HEXB CKMT2 CDK5RAP3 NUMB DHPS KATNA1 ASPSCR1 RHOU NXF1 RASSF8 DMD ADGB MPDZ WDR47 LOXHD1 ARMH1 UBE2K TGS1 TMEM94 SYNE1 KLHL12 VPS13C SELENOO UBE4B IPPK LRRK1 MLLT6 CEP152 MTA1 ITGB1 RNF121 SAP18 EPB41L2 ZFR2 PSMD11 RRP9 KLHL18 GBF1 ASPM DENND5B EIF2D TTK RFC1 MAPKBP1 MSI1 EEF2K NSD3 IMPA2 GIT2 TRAK1 TRMT1 MARK3 UNC50 USP47 EME1 SLC9A6 GOSR1 BOP1 TBPL1 PHC3 CDC42BPB RANBP2 DOCK1 DTL WWOX RHOA ANAPC1 TRAPPC10 COPB1 ALDH4A1 LEO1 EIF4A1 BLTP3B MED25 MED23 PCNT HOOK3 FCHO2 UGDH USP2 ADCY9 PARS2 FNBP1L FIBP GCC2 GRAP NNT GRB10 UBE2N CALU PHTF2 PCYT2 LCLAT1 DDX46 USP16 CLIP1 LLGL2 PLAA GRK2 NEK1 ARFGEF3 TUBGCP2 POLR3E ARL6IP1 SNX13 ZNF362 NDUFB9 GAB2 CDC45 NAA60 UBR3 ODR4 RERE ENTPD1 SIDT1 MIOS FRMD7 DCTN1 COPS4 THOC2 CDON DHX35 CUL4A NOVA1 ATP9B NOL6 RRP8 PIK3R4 RAD17 WDR18 ALDH9A1 UNK PDHB KIAA0930 VAV2 JUN LARP1 ZPR1 SLC16A7 STARD10 C2CD5 PELI1 PIP5K1A HTT CDPF1 SFXN1 PRPS1 PTDSS2 PBX1 BRWD1 YARS2 RBM26 MYO7A LLGL1 SLC30A5 DCAF6 GPCPD1 CXXC1 SEC63 MBTPS1 KLHL17 EIPR1 INSRR ETFB ARHGAP26 EEA1 TMEM131 APBA1 ZFYVE1 UTP25 CTDP1 ALG8 KLF1 XPO7 DNAAF2 UXS1 EML1 MCF2L2 PTPA ATRX CHRNA7 PRCC VPS8 RAD50 LYST KDM5A TIMM50 PAK2 MTSS1 MUSK PRKAG1 SPHK1 KIF20A ATP8A2 BIRC6 NFU1 UBE2O CERS1 OGA BRD9 INTS2 ADD1 CTU1 PRORP TRAFD1 ARHGEF11 FBXO47 PPP2R1A PARD6A PAN2 ATG2B FBXO9 AP2A2 DDX31 ASCC3 COQ8A PPME1 MARS2 POLRMT SEC16B SIN3A LIN54 VPS54 LPCAT1 SCYL2 NUP88 NCK2 USP20 CLASRP BTBD7 RPTOR GLMP PTPRT MEF2A DAGLA DPP3 C16orf89 SEC24C YOD1 EXOC4 ZYG11B ROCK2 BOD1 SLC46A3 SHOC2 GPD1L WDR26 GNAQ TANGO6 PHKB ABCB8 GDPD1 SKIC2 IDE GOLGA2 CCDC47 SHMT2 LCMT1 NF1 SOWAHC SNRNP200 LASP1 TBL1XR1 POLD1 TECPR2 RIC1 QKI TXNRD1 MMAA CPNE8 CEP350 GSK3A PRXL2B ERCC6 USP6NL PAXIP1 HECTD1 GPAA1 VPS4B CEP83 HERC4 RFC4 PACS1 MYOF PPP3CA HHAT RETREG3 LIMCH1 SETDB1 BRSK2 CPAP FNTB SPTBN2 SVOPL COG7 ANK3 ETFA PTPN9 GPSM2 PLEKHG1 BAZ1A PDE5A FPGS MARCHF6 PPP2R3C AARS2 PTPN11 ANKRD12 FRYL SLC35B3 CAPN9 ARHGAP27 TENM2 PHACTR2 MACO1 HBS1L DENND1A TBC1D24 PSEN2 TESK1 XPR1 AP3D1 ABHD16A OSBP2 TRPM7 NEDD4L BAP1 SPPL2B VAMP7 DNAJC13 SMG6 LACTB RABL6 TNKS EIF3D CPSF1 ATP13A3 CHIC2 PPP6R3 GNA13 EFL1 ENAH UPF2 AIFM1 HYOU1 SESN1 PI4K2A MRC1 SMAP1 MPP2 VPS50 VPS53 PPP1R37 ABCB1 TPR DEPDC5 ZRANB1 SRCAP CSNK1D DGKZ GPT2 SLC37A2 INO80 COG4 RAD54L2 RANBP9 DCUN1D1 GYS1 PNPLA7 IST1 CWF19L2 CASD1 ASH1L ATE1 TPP2 DNTTIP1 CLUH STIM1 ARID2 PELO RCCD1 PHLPP1 LRWD1 INPP5F FIP1L1 THADA PDE7A TTBK1 CPT1A PFKP HMCN2 MBTPS2 CFAP54 CBX5 ARHGAP21 UGCG DSTYK DLG3 KDM6A SYCP2 GALNT13 CSTF1 TRIM37 ARFGEF1 CDC37 KIRREL2 WNK1 ZNF609 HDAC10 ERCC5 MACF1 LARGE2 LMLN ZUP1 NOMO2 ZNF395 SSH2 MACROD1 ZDHHC6 NPHS1 BUB1B MPV17L2 CAP1 TADA2B SOS2 TMEM41B STX1B XPO5 EPG5 WDFY3 USP14 UCKL1 MAP4K3 TTLL8 TRAPPC9 SIRT2 EIF2A YTHDC2 MCOLN3 DCAF1 DNAH6 EXOC3 STRN3 EHD1 ARPC1A SAP30BP NAV3 NPEPL1 PWP2 BPTF DVL3 KDM8 BCKDK MVP LRRCC1 FDXR SNX33 ATP7A TCP11L1 MAPK3 LMBR1L SEPSECS SKIC3 FAT1 EIF1AX PPP2R2D PICALM TCF7L2 DMXL2 DNAH3 SRRT TRIO APLP1 RHOB NAPA SGSM3 NELFB TRAPPC12 NOP14 TSPAN18 CLASP1 GTF2E1 MROH1 ARHGAP39 NPLOC4 NRBP1 PARL HIVEP1 TRMT10C USP22 SACM1L RASSF5 CABIN1 HDAC6 COQ9 GTF2H2 EIF3F VASP UBR2 ZW10 GGA1 ATR DDX3Y CEP295 YY1 BYSL RAB3GAP2 OSBPL10 KANK1 RB1CC1 DDX1 PLEC TARS1 VWA3B LIG1 TSR1 KIF2A UBAP2L ZNF32 RHBDL3 SH3GLB1 DZANK1 SLC25A32 WDR44 NFASC AMFR SLC4A2 SMPD4 ARRB1 MYO18A DCAF8 ARB2A EHBP1 DAB2IP WIPI2 YIPF1 FAM8A1 SLC25A13 PPP1R12B MINDY1 EGR3 SBF1 TLDC2 SLC1A6 AVL9 PRDM14 COQ2 MYO15A PAXBP1 MORC2 ZMYND8 ZNF700 SASS6 ARHGAP8 ANKRD28 PDK2 TMEM8B ANKFY1 TTC7B PARP1 SAMD4B CHL1 RALGAPA1 REV1 SLC16A14 TCF7L1 TIMM44 SPTLC2 BBS1 GGT7 AHCTF1 HSPA8 CLPX SMG7 SBNO1 STARD3 TTC12 IARS1 ORC1 STXBP5L TEKT4 CTNNB1 DYNC2H1 SRBD1 CHD1L CSK ACAP2 RASA1 FLCN ATP6V1H ZSWIM8 EIF3E SLC5A6 ITSN1 CHM PRIMPOL VPS13B PDIA3 RAPGEF2 USP9X NAA15 RUNDC1 NUP188 COG5 PLA2G6 TRPC3 KIF5B NDRG1 MAP3K9 DICER1 DHX34 WDR7 RHOT1 FAAH INPP5A HM13 TSG101 STK38L CTDSP1 RNF144A GMPS STRN PPP6R2 GTPBP1 LNX2 EIF2AK4 NAA25 TBC1D31 NLK ARHGAP20 RAPGEF1 MUS81 HCFC1 TOGARAM2 ARHGAP44 ANO7 SLBP GNAS ZDHHC17 CCNK RYR2 EXOC5 DNAH8 KCMF1 RAB3GAP1 GBA2 ABLIM3 UBA6 RBKS TBL3 PICK1 SMO EXOC2 PLXNA2 KYAT3 TAF1A ABHD12 SUN2 PRELID1 APC UTP6 PMS2 PTDSS1 ATP2C1 CUL2 TAPT1 SCAP BOLA1 MAGI1 WDR36 BDP1 NMD3 ARPC2 KCTD10 TRNT1 CHD5 COQ10B MOCS3 CCNC ZMIZ1 KCNH7 CCDC6 PRKAG2 MED26 CREB3L1 CLPTM1L ZNF682 MVB12B GSK3B SNX14 MGAT1 RP2 SMC2 TBCD TRIP11 BLTP1 SRGAP1 RTTN SLC25A11 ECPAS ACTR2 ADCK5 PRKG1 EFR3B RGP1 RAP2B PLA2G15 ME1 MYO1B GIGYF2 PLD2 LEMD3 TUB ATG3 PROM1 RDH12 DLG1 RILPL1 NAPRT MTMR9 ABCF1 XPO4 NPR2 POGZ MORN5 PMPCB COG1 CEP170 HDAC8 PPIP5K2 LONRF2 PCSK6 PTPRD METTL14 FBP2 PRKAB2 MICAL3 BAHCC1 NADK RPA1 SERAC1 FARP2 INPP5B SLC12A9 PIGU TMED10 RHBDF1 FER PPARG TRIM3 TMEM181 PIAS1 STK25 TGFBRAP1 ARCN1 UNC13B FMNL2 GSTZ1 MRPL38 AK6 CUX1 DYNC1I2 POLR3C TACC3 CUL5 AGO3 TLN1 SLC39A14 MARF1 ALDH3B1 UBXN6 PPP2R2A PIGK EPRS1 INTS1 PLCB4 UBASH3B STOX1 PRKAR1A GRB2 MADD BSG ABCC10 UBE3B MRPL4 TCEA1 ELOF1 HSP90AA1 RPUSD4 DHX36 SART1 EPN2 UBR4 CCDC149 KIAA2013 SOCS7 RMC1 HYDIN SUCO DNAH7 PLPP1 GPATCH11 SAXO6 FBXO28 DNAJC4 TBC1D25 RALGAPB MCM3AP DCAF13 MRPS17 MTF1 SYVN1 EXT1 FKBP8 RNF150 ABHD4 CNDP2 RPN2 GGPS1 RIN3 MAN2A1 ANK2 FEM1C CCNY CLK2 CDC23 ZNF541 TDP1 INTS11 KCNH6 DGCR8 PREP UNC79 KY BCAS3 FYN PPP1R9A MIB1 UBP1 GLS BRCA2 GCNA WWP1 POLK GOLGA1 PHKG1 CDS1 TBC1D32 TBCB PAK1 TMEM87B SLC20A1 ROCK1 VPS33B GPR108 PI4KB SIRT5 ZC3H8 DLC1 FAM135A SUPT6H CERT1 SLC37A4 PCYT1B ABCG2 MDN1 LRRC40 BMS1 NCAPG OXSM GALK2 TM9SF2 ACSL5 DNM1L CDK16 USP4 CLPTM1 SIK2 LONP1 AGBL1 ACTN2 USP48 ACP3 CAND1 DDI1 ITPK1 SHPRH AFDN ENDOV MLH1 CILK1 TUBGCP6 METTL9 SLC25A30 LRRFIP2 ABL1 MTMR14 ASAP1 WARS2 BLTP2 RABEP1 CPOX ZNF233 RUBCN MMS22L EFTUD2 RSBN1L TFEB MON2 DYNC1H1 DDHD1 SLC16A12 KDM4B ACOT8 ADAM28 WDR24 DHX33 MARK2 EIF4H DYRK1A TLK2 OPA1 TUT7 HMGCR ARHGAP24 VLDLR STOML2 PTPRZ1 NR5A2 MTOR ERN1 RASSF1 SYNJ1 DNAJA3 ARPP19 PTPN4 ELOVL4 NUP98 EIF2AK1 WDR4 KCTD3 RCL1 PPM1B VWA5A RICTOR TFG TRAPPC13 ECHS1 DOCK11 ALOX5
Column: pntd.0009750.s017.xlsx-S9_Table-Unnamed_1
Caption: and processes and Kyoto encyclopedia of genes and genomes (KEGG) pathways (Fig 2C and **S9**)  The list of genes with more than 10 kb of long interspersed element (LINE) insertion between 41 Ma and 62 Ma.(XLSX)  Click here for additional data file

Paper: PMC8519440
